Gene lists read by software from the paper's tables and supplementary files (Rummagene). Names were converted to human gene symbols, whatever the organism studied; row order is not kept.

Genes (10): FLT1, FLT4, KDR, NRP1, NRP2, PGF, VEGFA, VEGFB, VEGFC, VEGFD
Column: v1.xml-Table_1-VEGF_or_receptor

Paper: PMC4011842
